Paper: PMC3058037
Gene lists read by software from the paper's tables and supplementary files (Rummagene). Names were converted to human gene symbols, whatever the organism studied; row order is not kept.

Column: pone.0017794.s001.doc-0-Symbol
Caption: analyzed in the pSil2.1-CENP-A1 and pSil2.1-U6 (control) transfectants. Of the 92 genes examined (Supplementary **Table S1**)  Positive and negative transcriptional regulation by CENP-A knock-down in hepatoma cells. (DOC)  Click here for additional data file
Genes (88): ABL1, ACTB, ANAPC2, ANAPC4, ATM, ATR, B2M, BAX, BCCIP, BCL2, BIRC5, BRCA1, BRCA2, CCNB1, CCNB2, CCNC, CCND1, CCND2, CCNE1, CCNF, CCNG1, CCNG2, CCNH, CCNT1, CCNT2, CDC16, CDC20, CDC34, CDK2, CDK4, CDK5R1, CDK5RAP1, CDK6, CDK7, CDK8, CDKN1A, CDKN1B, CDKN2A, CDKN2B, CDKN3, CHEK1, CHEK2, CKS1B, CKS2, CUL1, CUL2, CUL3, DDX11, DIRAS3, DNM2, E2F4, GADD45A, GAPDH, GTF2H1, GTSE1, HERC5, HPRT1, HUS1, KNTC1, KPNA2, MAD2L1, MAD2L2, MCM2, MCM3, MCM4, MCM5, MKI67, MNAT1, MRE11, NBN, PCNA, RAD1, RAD17, RAD51, RAD9A, RB1, RBBP8, RBL1, RBL2, RPA3, RPL13A, SERTAD1, SKP2, SUMO1, TFDP1, TFDP2, TP53, UBA1
